Paper: PMC6363229 (part 2 of 9)
Source: Rummagene, which extracts columns of genes from supplementary tables. Genes are given as human symbols even where the study used another organism, and not in the table's order.

Column: pone.0211773.s004.xlsx-D15_vs_D250_Jersey_S4f-Table_S4f_Significantly_differentially_expressed_genes_between_D15_early_lactation_vs_D90_mid_lactation_in_Jersey_cattle
Genes (1687): A2M, ABCA13, ABCB11, ABCG1, ABHD11, ABHD12, ABHD13, ABHD2, ABHD8, ABTB2, ACADS, ACCS, ACER3, ACOT11, ACOT7, ACOT8, ACRBP, ACSL4, ACTN4, ACTR2, ACTR3, ACVR1B, ADA, ADAM17, ADAM19, ADCK2, ADGRE3, ADGRG3, ADI1, ADIRF, ADNP, ADNP2, ADPRS, ADRB1, AEBP2, AFF4, AFTPH, AGAP2, AGO2, AGO3, AGO4, AGTRAP, AIMP2, AK3, AKAP13, AKIRIN1, AKIRIN2, ALCAM, ALDH16A1, ALKBH7, ALOX5, ALPK1, AMPD3, ANGPTL4, ANKFY1, ANKRD12, ANKRD13D, ANKRD22, ANP32B, ANTKMT, ANTXR2, ANXA7, AOAH, AOX1, AP1B1, AP1G1, AP2B1, AP2S1, AP3M1, AP5B1, APEH, API5, APPBP2, AQP9, AQR, ARC, AREG, ARF5, ARFGAP1, ARFGEF1, ARHGAP15, ARHGAP31, ARHGAP5, ARHGEF10, ARHGEF2, ARHGEF6, ARID1A, ARID4B, ARID5A, ARID5B, ARL10, ARL15, ARL2, ARL5B, ARL8B, ARMC5, ARPC5L, ARRDC3, ARRDC4, ARSA, ARSG, ASAP1, ASCL2, ASH1L, ASMTL, ASXL1, ASXL2, ATAD2B, ATF1, ATF3, ATF6, ATF7IP, ATG101, ATOSA, ATP11A, ATP11B, ATP11C, ATP13A3, ATP2B1, ATP5F1D, ATP5MC1, ATP5PB, ATP6V0E1, ATP6V1A, ATP6V1C1, ATP7A, ATP9A, AUH, AVIL, AXL, AZIN1, B3GALT4, B3GAT3, B3GNT5, B4GALT1, B4GALT5, B9D1, B9D2, BACH1, BACH2, BAD, BANF1, BATF3, BAZ1A, BAZ2A, BBLN, BBX, BCAP31, BCL2A1, BCL2L11, BCL3, BCL6, BCL7C, BCL9L, BCLAF1, BCLAF3, BCR, BDH1, BDP1, BEX5, BHLHE40, BICRAL, BID, BIN1, BIN2, BLTP3B, BLVRA, BLVRB, BLZF1, BMPR2, BNIP3, BNIP3L, BOD1L1, BOP1, BPTF, BRAF, BRD4, BRD9, BRWD3, BST1, BTAF1, BTBD8, BTG1, BTG3, BTRC, C12orf75, C18orf32, C1QA, C1QB, C1QBP, C1QC, C1orf35, C21orf91, C2CD4C, C9orf72, CACFD1, CALCA, CALM1, CALM2, CAMK1G, CAPN3, CAPZA1, CAPZA2, CARD11, CARD6, CARD9, CASP4, CASS4, CAVIN3, CBL, CBLL1, CBX8, CCDC112, CCDC124, CCDC146, CCDC184, CCDC186, CCDC22, CCDC28B, CCDC83, CCL16, CCL2, CCL20, CCL24, CCL4, CCL5, CCL8, CCM2L, CCNI, CCNJ, CCNL1, CCNT2, CCR2, CCR3, CCR5, CCRL2, CCS, CCSER2, CD164, CD19, CD274, CD2BP2, CD302, CD320, CD37, CD3E, CD40, CD48, CD5, CD53, CD55, CD68, CD69, CD8A, CD8B, CD99, CDA, CDC42, CDC42SE2, CDC6, CDC73, CDCA3, CDK10, CDK13, CDK17, CDK5, CDK5RAP3, CDK7, CDON, CDS2, CELSR2, CEMIP2, CENPC, CENPM, CEP192, CEP250, CEP350, CEP72, CEP76, CEP85L, CERS6, CERT1, CHAF1A, CHD1, CHD9, CHERP, CHI3L2, CHID1, CHML, CHMP2B, CHMP4A, CHP1, CHRNA1, CHSY1, CKAP2L, CKB, CLDN3, CLDN4, CLDN5, CLEC3B, CLIC1, CLIP1, CLK1, CLK2, CLK3, CLK4, CLOCK, CLPP, CLTB, CLTC, CMIP, CMPK2, CMTM6, CNOT12, CNOT2, CNOT4, CNOT6L, CNOT7, COA3, COL6A3, COMMD1, COMMD4, COMMD5, COMMD9, COPE, COPRS, CORO2A, COX17, COX4I2, COX7A1, CPB2, CPD, CPLANE2, CPNE2, CPNE5, CPPED1, CPSF7, CRABP1, CREB1, CREBBP, CREG1, CRELD1, CRISP3, CRISPLD2, CRK, CRTC3, CRYBB1, CRYL1, CSF1, CSF3, CSNK1A1, CSNK1G3, CSPG4, CSRNP1, CSRP1, CTDSPL2, CTSW, CUL3, CUL5, CWC22, CWC25, CXCR4, CYBB, CYC1, CYLD, CYP27A1, CYP27B1, CYP4V2, CYP51A1, CYRIA, CYRIB, CYSTM1, CYTH4, CZIB, DALRD3, DAPP1, DAZAP2, DBNDD2, DCAF12, DCP1A, DCTN4, DCTPP1, DDAH2, DDRGK1, DDT, DDX17, DDX3X, DDX52, DDX6, DECR2, DEGS1, DENND10, DENND4A, DGCR8, DHRS9, DHX8, DHX9, DIP2B, DIXDC1, DLC1, DMXL2, DNAJB13, DNAJB9, DNAJC13, DNASE2, DNLZ, DNPH1, DOCK11, DOHH, DPH6, DPP7, DPP8, DPY19L3, DPYD, DTYMK, DUSP1, DUSP6, DYNLT1, DYNLT3, DYRK1A, E2F2, E2F3, EAPP, ECE1, EDEM1, EDF1, EDN1, EEA1, EEFSEC, EEPD1, EGLN3, EGR1, EGR2, EIF1, EIF4A2, EIF4E, EIF4G2, EIF4G3, ELAPOR1, ELF2, ELF3, ELF4, ELL2, ELMO1, ELN, ELOC, ELOVL5, EMB, EMC10, EML4, EMP1, EMSY, ENDOG, ENGASE, ENKUR, ENPP5, EOGT, EP300, EPC2, EPG5, EPS15, ERAP2, ERBIN, EREG, ERG, ERO1A, ERO1B, ERP44, ESR1, ETF1, ETNK1, ETS2, ETV3, ETV4, ETV6, EVA1B, EVI2B, EXOC1, EXOSC4, EXOSC5, EXOSC7, EYA3, EZH1, F3, F5, FADD, FAM114A1, FAM13B, FAM185A, FAM20C, FAM91A1, FANCE, FAS, FAU, FBRS, FBXL15, FBXL3, FBXL5, FBXO34, FBXO38, FBXO9, FCGRT, FCHO2, FCRL6, FCRLA, FDX1, FEM1C, FEN1, FFAR2, FGD2, FGD4, FGR, FHL2, FIBP, FIP1L1, FLT3LG, FMNL3, FNBP4, FNDC3A, FNDC3B, FNIP1, FOLR2, FOS, FOSB, FOXJ2, FOXJ3, FOXN2, FOXO3, FOXP1, FRAT2, FRMD7, FRS2, FUBP1, FUOM, FUS, FUT7, FYB1, G0S2, GAB3, GABARAPL1, GABRR1, GALC, GALNT11, GAPT, GAPVD1, GARIN4, GAS6, GATD1, GBE1, GBP5, GCFC2, GDPD1, GDPD5, GFER, GGNBP2, GGPS1, GLIPR1, GLRX5, GLYR1, GNAI3, GNAQ, GNAT2, GNB1L, GOLGA7, GOLGB1, GOSR1, GP1BB, GPAT3, GPBP1, GPCPD1, GPR155, GPR183, GPR4, GPR65, GPR84, GPX3, GRB2, GRPEL1, GRWD1, GSAP, GSS, GSTP1, GTF2B, GTF3C4, GTPBP2, GUCY1A1, GYG2, GYPC, GYS1, H1-10, H2AX, HACD2, HACL2, HAPLN3, HAPSTR1, HBEGF, HBP1, HDAC10, HELZ, HERC4, HIF1A, HIPK1, HIPK3, HIVEP3, HLA-DOB, HMCES, HMGCR, HMGCS1, HNRNPH2, HNRNPH3, HNRNPK, HNRNPR, HNRNPU, HOXB9, HPSE, HRH2, HSD17B12, HSDL2, HSPA13, HSPA1B, HSPB1, HSPBP1, HUWE1, ICAM2, IER3, IFI44, IFI6, IFIH1, IFNAR1, IFNAR2, IFNGR1, IFRD2, IGFBP4, IGSF6, IKZF1, IKZF5, IL10RA, IL12RB1, IL13RA1, IL15, IL17REL, IL18, IL19, IL1A, IL1B, IL1R1, IL1RAP, IL22RA2, IL27RA, IL2RA, IL36A, IL37, IL38, IL4R, IL6, IL6R, IL7R, IMPG2, ING3, INKA1, INO80D, INSL6, INTS10, INTS6, IPMK, IQSEC1, IRAK2, IRAK3, IRAK4, IREB2, IRF2, IRF2BP1, ISG15, ISM2, ISOC2, ITGA9, ITM2C, ITPA, ITPR1, ITPR2, ITPRID2, IVNS1ABP, JAG1, JAK1, JAK2, JAM3, JMJD1C, JOSD2, JUNB, KANSL1L, KAT2B, KAT6A, KAT6B, KBTBD2, KCMF1, KCNC3, KCND1, KCNJ2, KCNK1, KCNN4, KCTD12, KCTD7, KDM3A, KDM3B, KDM4A, KDM5A, KDM7A, KIAA2013, KIDINS220, KIF5B, KIFC1, KLF10, KLHL15, KLHL22, KLHL40, KLHL8, KLRG1, KMO, KMT2C, KMT2D, KMT2E, KPNA1, KPNA4, KPTN, KRAS, KRCC1, KREMEN1, KRT18, KSR1, KTN1, KYNU, LAMB3, LAMTOR2, LAMTOR3, LAT, LBP, LCK, LCP2, LDHA, LDLR, LEMD2, LGALS1, LGALSL, LIG1, LIMK2, LIMS2, LIN7C, LIPM, LITAF, LLGL2, LMNB1, LNPEP, LPCAT2, LPCAT4, LPGAT1, LRCH1, LRCH3, LRIF1, LRP3, LRRC38, LRRK2, LTC4S, LY6D, LY6E, LY96, LYN, LYPD2, LYRM4, LYSMD3, LYST, LYZ, MACROH2A1, MAFF, MAGED2, MAN1A2, MAP2K5, MAP3K1, MAP3K7, MAP3K8, MAP4K5, MAPK12, MAPK1IP1L, MAPK6, MAPK8, MAPK8IP1, MARF1, MAT2B, MATK, MBNL1, MCC, MCEMP1, MCF2L2, MCM2, MCM3, MCRIP2, MDM2, ME2, MED12L, MED13, MED13L, MED30, MEF2A, MEF2B, MEF2D, MEFV, MEGF9, METTL22, MGAT4B, MIA3, MICALL2, MIEF1, MIEF2, MKNK1, MLLT10, MOB1A, MOB3C, MON2, MORC3, MPG, MPV17L2, MR1, MREG, MRM1, MRPL11, MRPL18, MRPL24, MRPL28, MRPL40, MRPL41, MRPL46, MRPL9, MRPS2, MRPS21, MRPS26, MRPS34, MRPS5, MS4A14, MS4A3, MS4A7, MS4A8, MSL2, MSMB, MSMO1, MSN, MT-ND6, MTFP1, MTMR7, MTPAP, MUL1, MVB12A, MVK, MYBL2, MYD88, MYDGF, MYH10, MYH14, MYL9, MYLIP, MYNN, MYO16, MYO1G, MYO5A, MYRFL, MYSM1, N4BP1, N4BP2, NAB1, NABP1, NAIP, NAMPT, NBN, NBR1, NCEH1, NCF4, NCOA2, NCOA4, NCOR1, NCR1, NCR3, NDEL1, NDFIP2, NDRG2, NDUFA10, NDUFB11, NDUFB7, NDUFS6, NDUFS7, NDUFS8, NDUFV1, NECAB2, NECAP1, NEK11, NEK6, NELFB, NENF, NF1, NFAT5, NFE2L3, NFIL3, NFKB1, NFKB2, NFKBIA, NFKBIL1, NHLRC1, NHSL2, NIBAN1, NIN, NINJ1, NIPAL4, NIPBL, NKG7, NKTR, NLE1, NLRC4, NLRP12, NLRP3, NME3, NMI, NMRAL1, NMUR2, NOP53, NOS2, NOSIP, NOTCH1, NOTCH2, NPEPL1, NR2C1, NR2F6, NR3C1, NR4A3, NRARP, NRBF2, NRG1, NRIP1, NSRP1, NT5C2, NTHL1, NTMT1, NUBP2, NUDC, NUDCD3, NUDT16, NUDT7, NUFIP2, NUMB, NUP155, NUP98, NUSAP1, NXT1, NXT2, OCSTAMP, OGT, OLFM4, OLFML3, OLR1, OPA3, OSBPL8, OSCAR, OSCP1, OSM, OSTM1, OXR1, P2RX6, P2RY12, P2RY14, P3H1, P4HA1, PACSIN3, PAFAH1B1, PAFAH1B3, PAIP2, PAK2, PAN3, PAOX, PAPOLA, PAPOLG, PAQR3, PARD3, PARP10, PARP8, PAXBP1, PAXX, PCBP1, PCBP4, PCF11, PCGF5, PCMTD1, PCNX1, PCP2, PDCD1, PDE4B, PDHA1, PDIA4, PDPN, PEAK1, PELI1, PEMT, PEPD, PFDN6, PFKP, PGLS, PGM2, PGP, PHACTR2, PHF1, PHF12, PHF21A, PHF3, PHGDH, PHIP, PHLDB3, PHPT1, PIAS1, PIAS2, PICALM, PIDD1, PIGA, PIK3CA, PIK3CG, PIK3R4, PIM1, PIN1, PIP5K1A, PJA2, PKIG, PLAGL2, PLAU, PLB1, PLBD1, PLEKHA2, PLEKHA3, PLEKHA5, PLEKHB2, PLEKHF1, PLEKHM3, PLPP2, PLRG1, PLXNA1, PLXNC1, PMM1, PNPLA8, PNRC1, POLB, POLE4, POLI, POLR2A, POLR2B, POLR2C, POLR2F, POLR2G, POLR2K, POLR2L, POMC, POR, PPARD, PPBP, PPIB, PPIL4, PPP1CA, PPP1CB, PPP1CC, PPP1R12A, PPP1R14A, PPP1R15A, PPP1R16B, PPP1R35, PPP1R3B, PPP1R7, PPP2R2A, PPP2R3C, PPP4R2, PPP6C, PPTC7, PPWD1, PRDM1, PRDM2, PREX1, PRF1, PRKAA1, PRKCB, PRMT2, PRMT6, PRNP, PROSER1, PROX1, PRPF19, PRPF38A, PRPF38B, PRPF39, PRPF8, PRR5, PRR5L, PRRC2C, PRRG2, PRSS22, PRXL2B, PSEN1, PSEN2, PSMB10, PSMC6, PSMD12, PSME3IP1, PSMG3, PSMG4, PSTPIP2, PTAFR, PTEN, PTGDS, PTGER2, PTGER4, PTGS2, PTP4A1, PTPN1, PTPN12, PTPN18, PTPN2, PTPRC, PTPRCAP, PUM1, PUM2, PXDC1, PXK, PXN, PYCARD, PYCR3, PYGB, QDPR, QKI, QSER1, QSOX1, QTMAN, R3HCC1L, RAB11FIP2, RAB15, RAB18, RAB21, RAB31, RAB3GAP1, RAB5A, RAB5B, RAB5C, RAB7B, RAB8B, RABAC1, RABEP2, RABIF, RABL6, RAC2, RAD21, RALGAPB, RANGAP1, RAP1A, RAP1B, RAP1GAP2, RAP2C, RAPH1, RARRES1, RASA2, RASGEF1B, RASGRP4, RASSF2, RB1, RBBP6, RBKS, RBM18, RBM22, RBM43, RBM45, RBMS1, RBP4, RBPJ, RC3H2, RCHY1, RCOR1, RCOR3, REL, RELA, RESF1, RETN, REX1BD, REXO4, RFX7, RGS18, RHOG, RHOH, RIC8A, RICTOR, RIDA, RILPL2, RIMOC1, RIOK3, RIPK1, RIT1, RLIM, RNASEL, RNF11, RNF111, RNF13, RNF139, RNF144B, RNF149, RNF19A, RNF19B, RNF2, RNF215, RNF38, RNFT1, RNGTT, RNPEP, ROCK1, ROMO1, RPS15, RPS19, RPS20, RPS28, RPS29, RPS6, RPS9, RRAD, RSAD2, RSF1, RSPRY1, RSRC2, RUBCNL, RUFY4, RUNX2, RUVBL1, RXFP4, RYR1, S100A13, S100A14, S100A2, S100A4, SACK1F, SAE1, SAMD9, SAMSN1, SAPCD2, SAR1A, SAR1B, SAV1, SAYSD1, SBNO1, SBNO2, SC5D, SCAF11, SCAND1, SCAP, SCARF2, SCFD2, SCN2B, SCN4B, SCNN1A, SCNN1D, SCO2, SCRIB, SCYL2, SDCBP, SDF2L1, SDHAF1, SEC22B, SEC24B, SEC31A, SEC62, SEC63, SECISBP2L, SEL1L, SELENOK, SELENOW, SELL, SELPLG, SEMA3C, SEMA4D, SEMA7A, SENP2, SERGEF, SERINC1, SERINC5, SERPINE1, SERTAD1, SESN2, SETD5, SEZ6, SF1, SF3B1, SF3B5, SF3B6, SGO2, SGPP1, SH2D3C, SH2D7, SH3GLB1, SH3GLB2, SH3PXD2B, SHD, SHISA4, SHOC2, SHROOM4, SIK3, SIRT1, SIVA1, SKAP2, SKIL, SLAMF6, SLC13A3, SLC16A12, SLC16A6, SLC20A1, SLC22A14, SLC23A2, SLC25A16, SLC25A19, SLC25A29, SLC25A37, SLC28A3, SLC2A4RG, SLC2A8, SLC30A7, SLC35A3, SLC35A5, SLC35H1, SLC36A4, SLC38A2, SLC39A11, SLC39A3, SLC39A8, SLC40A1, SLC44A2, SLC46A3, SLC4A9, SLC71A1, SLC71A2, SLC8A1, SLC8B1, SLCO1A2, SLCO4A1, SLU7, SLX9, SMAD4, SMAD5, SMAP2, SMARCA5, SMARCB1, SMCO4, SMCR8, SMG1, SMIM12, SMIM3, SMPDL3A, SMPDL3B, SNAI1, SNAP23, SNAPC1, SNIP1, SNN, SNRNP25, SNRPD2, SNW1, SNX10, SNX18, SNX3, SOCS3, SON, SORL1, SOS1, SOS2, SOWAHD, SOX4, SP3, SPAG1, SPATA2L, SPC24, SPIRE2, SPNS3, SPOPL, SPSB2, SPSB3, SPTLC1, SPTSSA, SRPK2, SRRM1, SRRM2, SRSF5, SSNA1, ST14, ST3GAL3, ST7L, ST8SIA4, STAG2, STAT3, STAU1, STEAP4, STK10, STK17B, STK38L, STOML2, STRA8, STRN3, STX11, STX1B, STX2, STX6, STX7, STXBP3, SUCNR1, SUCO, SUPT5H, SUSD1, SUSD2, SUSD6, SWT1, SYAP1, SYNJ1, SYPL1, TAB2, TAB3, TACC3, TACSTD2, TAF2, TAF9B, TAFA5, TANK, TAOK1, TAOK3, TAPBPL, TAPT1, TARS1, TASL, TAX1BP1, TBC1D10C, TBC1D23, TBC1D2B, TBC1D8, TBC1D9, TBCB, TBCD, TBK1, TBL1XR1, TBL3, TBPL1, TBXAS1, TCEA2, TCN1, TDRD7, TEC, TEDC1, TENT2, TEPSIN, TET2, TFB1M, TFCP2, TFE3, TFEC, TGFBR1, TGM2, THAP3, THAP5, THBD, THEMIS2, THOP1, TIAL1, TIMD4, TIMM29, TIMP1, TINAGL1, TIPARP, TK1, TLE3, TLR2, TLR4, TM4SF5, TM9SF2, TMBIM1, TMED3, TMEM106A, TMEM131, TMEM135, TMEM141, TMEM143, TMEM147, TMEM156, TMEM160, TMEM161A, TMEM167A, TMEM176A, TMEM184C, TMEM186, TMEM229B, TMEM33, TMEM41B, TMEM87A, TMEM87B, TMF1, TMIGD2, TMPRSS2, TMPRSS3, TMSB4X, TMUB1, TNFAIP3, TNFAIP6, TNFRSF1A, TNFRSF6B, TNFRSF8, TNFSF15, TNFSF8, TNFSF9, TNIP1, TNKS, TNRC6B, TNS1, TONSL, TOP1, TOR4A, TOX, TOX4, TP53I13, TP53RK, TPGS1, TPM2, TPPP3, TPRA1, TRA2A, TRABD, TRADD, TRAF3, TRAF6, TRAPPC5, TRIB1, TRIM13, TRIM36, TRIM56, TRIP12, TRMT10C, TRMT1L, TRMT2A, TRMT61A, TRPM7, TRPS1, TRPV2, TSEN54, TSPAN17, TSPOAP1, TSPYL1, TTR, TUBA4A, TUBB2A, TUBB4B, TXNRD2, TYK2, UAP1, UBA6, UBAC1, UBAP1, UBAP2L, UBD, UBE2B, UBE2D1, UBE2D3, UBE2G1, UBE2G2, UBE2H, UBE2S, UBE2W, UBE4A, UBQLN1, UBR1, UBR2, UBR5, UBXN1, UCK2, UFSP2, UGCG, UGP2, UNC119, UPF2, UQCC3, UQCC5, UQCC6, UQCRQ, USF3, USP15, USP25, USP3, USP33, USP9Y, USPL1, UTP6, VAC14, VAMP2, VAMP5, VAMP8, VARS1, VAT1L, VAV3, VCAN, VCL, VCPIP1, VDR, VEGFA, VEGFC, VEZF1, VMP1, VPS13D, VPS26A, VPS28, VPS37A, VPS54, VTA1, VWA3B, WAC, WAPL, WASHC4, WBP2, WDFY3, WDR26, WDR6, WDR91, WFDC2, WIPF1, WIPF2, WNT11, WSB1, WWOX, XCR1, XIRP1, XRN1, YDJC, YIF1B, YIPF4, YIPF5, YPEL5, YTHDC1, YTHDF3, ZAP70, ZBP1, ZBTB21, ZBTB41, ZBTB42, ZBTB44, ZBTB48, ZC3H12A, ZC3H13, ZCCHC10, ZCCHC8, ZDHHC17, ZDHHC2, ZEB1, ZEB2, ZFC3H1, ZFHX3, ZFP36, ZFP36L1, ZFR, ZFY, ZFYVE16, ZHX1, ZHX2, ZKSCAN1, ZMIZ1, ZNF143, ZNF148, ZNF200, ZNF207, ZNF212, ZNF213, ZNF227, ZNF263, ZNF282, ZNF292, ZNF326, ZNF385A, ZNF444, ZNF507, ZNF579, ZNF614, ZNF638, ZNF644, ZNF706, ZNF800, ZNF830, ZNHIT1, ZNHIT2, ZP2, ZRANB3, ZSWIM5, ZSWIM6, ZXDC

Column: pone.0211773.s004.xlsx-D15_vs_D15_K_vs_J_S4g-Table_S4g_Differentially_expressed_genes_between_Kashmiri_and_Jersey_cattle_at_early_lactation_D15_vs_D15
Genes (1048): A2M, AACS, ABCA1, ABCG2, ABHD12, ABO, ACACA, ACAT1, ACCS, ACKR3, ACOD1, ACP2, ACRBP, ACSL5, ACSS2, ACTB, ACVR1B, ACVR2B, ADA, ADA2, ADAM15, ADAM19, ADAM8, ADAMTS10, ADAMTS2, ADAMTS7, ADAP2, ADCY6, ADD3, ADGRE3, ADGRE5, ADGRF5, ADGRG3, ADGRL2, ADM, ADORA2A, ADTRP, AFAP1L2, AFF3, AGR2, AGT, AHNAK, AIF1, AK4, AKIRIN2, ALAD, ALAS1, ALDH1A3, ALDH4A1, ALDH5A1, ALDOA, ALOX15, ALOX5, ALOX5AP, AMDHD2, AMOT, AMOTL1, AMPD3, ANGPTL4, ANK3, ANKLE1, ANKRD22, ANKRD37, ANTXR2, ANXA1, ANXA3, AOX1, AP1M2, AP5B1, AQP3, AQP9, AREG, ARFGEF3, ARHGAP22, ARHGEF10L, ARHGEF11, ARHGEF12, ARHGEF2, ARHGEF40, ARL11, ARL14EP, ARL15, ARL4D, ARL6IP5, ARMCX6, ARPC5, ARRDC4, ASAP3, ASRGL1, ATP2B1, ATP2C2, ATP6AP1, ATP6AP2, ATP6V0A1, ATP6V0B, ATP6V0C, ATP6V0D1, AURKB, AUTS2, AXL, AZGP1, B3GAT1, B3GNT4, B9D2, BACH1, BATF3, BAX, BCAS1, BCAS4, BCL2L1, BCL2L14, BEX5, BIN1, BIN2, BLNK, BNIP3, BSPRY, BTBD3, C12orf75, C16orf54, C1QA, C1QB, C1QC, C1QTNF1, C1orf115, C2, C2CD4C, C2orf80, C5AR1, CA4, CA6, CAB39L, CACHD1, CACNA1F, CADPS2, CALCOCO1, CALCOCO2, CAMKK2, CAPG, CAPN2, CARD9, CARMIL1, CASP4, CAVIN1, CAVIN3, CCDC112, CCDC149, CCDC69, CCL14, CCL16, CCL2, CCL22, CCL24, CCL28, CCN5, CCR2, CCR5, CCR6, CCRL2, CD14, CD163, CD19, CD1E, CD207, CD274, CD300E, CD40, CD44, CD53, CD55, CD63, CD68, CD7, CD74, CD82, CD83, CD86, CD99, CDC20, CDCA3, CDCA7L, CDKN1A, CDKN2D, CEACAM1, CENPT, CGN, CGNL1, CHIC2, CHST15, CKB, CLCN7, CLDN8, CLEC10A, CLEC12A, CLEC3B, CLEC5A, CLIC1, CLINT1, CMKLR1, CMPK2, CNDP2, CNPY3, COA5, COL6A2, COL9A1, COTL1, COX7A1, COXFA4L3, CPM, CPNE2, CPQ, CPT1A, CR2, CRABP2, CREB3L1, CREB3L3, CRLF2, CRTAC1, CRTAM, CRYBA4, CRYL1, CRYM, CSF1, CSF1R, CSF2RA, CSK, CSKMT, CSPG4, CTPS1, CTSA, CTSB, CTSC, CTSF, CTSH, CTSW, CTSZ, CTTNBP2NL, CXCL12, CYBA, CYBB, CYBC1, CYFIP2, CYP27A1, CYP27B1, CYP2S1, CYRIA, CYSTM1, CYTH4, DCBLD1, DCK, DCLRE1B, DCSTAMP, DCXR, DDAH1, DDIT4, DDT, DEDD2, DENND11, DENND4B, DHCR24, DHRS9, DHX58, DLG3, DMXL2, DNAJA4, DNAJC12, DNASE2, DOK3, DPP7, DPYSL2, DRAM1, DRC10, DSE, DSP, DUSP1, DUSP2, DUSP6, DYSF, E2F2, E2F3, ECE1, ECHDC1, ECM1, EDN1, EDNRB, EEF1AKMT1, EEF1B2, EFHD1, EFHD2, EFNB1, EGR1, EGR2, EGR3, EHBP1, EHBP1L1, EHHADH, EID2, EIF4A2, EIF4EBP2, ELAPOR1, ELMO3, EMB, EMILIN2, EML2, EML6, EMP3, ENPP1, EOMES, EPB41, EPHA2, ERBB2, ERBB3, ERO1A, ESRP1, ESRRB, ETS2, F13A1, FABP4, FABP5, FADS3, FAM107A, FAM117A, FAM162A, FAM177A1, FAM234B, FAM241A, FAM78A, FARP1, FAS, FBLL1, FBXL5, FBXO32, FCER2, FCGRT, FERMT2, FES, FFAR4, FGD4, FGFR3, FGL2, FHL3, FKBP5, FMNL1, FN1, FOLR2, FOS, FOXF1, FOXO1, FOXRED2, FRMPD3, FSCN1, FSTL3, FTH1, FUT4, FXYD5, FXYD6, FZD5, G0S2, GADD45A, GALM, GALR1, GAPT, GAREM2, GAS2L1, GAS6, GATA3, GCAT, GCHFR, GCK, GDE1, GFI1, GFUS, GGT5, GHR, GIMAP8, GIPC2, GLB1, GLB1L3, GLMP, GLT8D2, GLUL, GM2A, GMFG, GMIP, GNA15, GNAI2, GNG7, GNPDA1, GNS, GP2, GPAM, GPAT3, GPATCH3, GPBAR1, GPC1, GPHN, GPI, GPNMB, GPR137B, GPR155, GPR68, GPR84, GPRC5B, GPRIN3, GPT2, GRAMD1B, GRAMD1C, GRAMD2A, GRB2, GRINA, GRK3, GRN, GSDMB, GSR, GSTM3, GTF2A1, GUCY1A1, GUCY1B1, GYS1, GZMM, H1-0, H2AC25, HABP4, HACD4, HADHA, HBEGF, HCLS1, HCRTR1, HES4, HES6, HHIPL2, HK2, HK3, HLA-DMA, HLF, HLX, HMOX1, HPCAL1, HSD17B7, HSF4, HSH2D, HTRA1, IDH1, IER3, IER5L, IFI30, IFI6, IFIH1, IFIT2, IFIT5, IFITM3, IFNAR1, IFNGR1, IGFBP1, IGFBP4, IGSF5, IL12RB2, IL13RA1, IL17C, IL1B, IL1RAP, IL1RN, IL2RA, IL6R, INKA1, INSIG1, INSR, IRF5, IRF9, ISG15, ITGA5, ITGAM, ITGB2, ITGB5, ITK, ITM2C, IVD, JAM3, JMY, JUNB, KAT6B, KCNF1, KCNH4, KCNJ2, KCNK5, KCNMA1, KCTD12, KIAA1217, KIF22, KIF26B, KIFC1, KIR2DS1, KIT, KLF10, KLF4, KLHDC7A, KLHL15, KLHL29, KREMEN1, LACTB, LAMP1, LAT2, LCP1, LDAF1, LDHA, LDLR, LFNG, LGALS1, LGALS3, LGALS3BP, LGMN, LGR4, LGR6, LHFPL2, LIMS2, LIPA, LITAF, LMNB1, LOXL1, LPAR5, LPCAT1, LPCAT2, LPIN1, LPL, LPO, LRBA, LRFN1, LRIG1, LRP1, LRP3, LRP4, LRRC25, LRRC36, LRRC66, LRRC71, LSS, LTB4R, LTBP2, LTBP4, LTBR, LY86, LYN, LYPD3, LYRM2, LYZ, MADD, MAFB, MAGI1, MAP2, MAP3K13, MAP7D1, MAPK15, MAPRE1, MARCKS, MARCKSL1, MASP1, MBOAT1, MBOAT7, MCC, MCEMP1, MCOLN1, MEGF10, MERTK, METRNL, METTL27, MFAP2, MGAM, MGLL, MID1, MID1IP1, MIER3, MITF, MKNK1, MKS1, MKX, MMP14, MMP19, MMP9, MN1, MOB3B, MOB3C, MORN4, MPC2, MR1, MRAS, MRC2, MREG, MROH2B, MS4A7, MSRB3, MTURN, MUC15, MYD88, MYH14, MYO16, MYO1E, MYO1F, MYO1G, MYOM1, N4BP2L1, NAAA, NADK, NAGA, NAPSA, NARS2, NBR1, NCF1, NCF2, NCKAP1L, NCOA4, NDRG4, NEO1, NEURL2, NFE2, NFIB, NFIL3, NFKBIA, NIBAN1, NINJ1, NLRP1, NLRP3, NLRX1, NOL3, NOS2, NOTCH2, NOTO, NR1H3, NR3C2, NRN1, NRP1, NRP2, NUDT16, NUDT7, NUPR1, NYX, OAF, OCSTAMP, OLFM4, OLR1, ORAI3, ORMDL3, OSBPL11, OSM, OVOL2, P2RX3, P2RX4, P2RY6, P4HA1, PADI2, PAFAH2, PAH, PAIP2, PALM2AKAP2, PAM, PAQR7, PAQR8, PARM1, PARP3, PARVA, PARVB, PATJ, PBX1, PBX4, PCBD1, PDCD1, PDK4, PDPN, PDXDC1, PEMT, PEPD, PER1, PFKFB2, PGAM1, PGK1, PGS1, PHC2, PID1, PIK3IP1, PIK3R1, PINLYP, PKIB, PKM, PLA2G15, PLA2G4A, PLA2G7, PLA2R1, PLAC8, PLAUR, PLBD2, PLCD1, PLD3, PLEK, PLEKHA4, PLEKHA5, PLEKHD1, PLEKHM2, PLEKHO1, PLOD1, PLXNA1, PLXNA2, PLXND1, PPA1, PPARG, PPM1K, PPP1R13L, PPP1R14A, PPP1R15A, PPP1R3B, PREX1, PRKCD, PRKG2, PROX1, PRR5L, PRSS21, PRXL2A, PSAP, PSEN2, PSTPIP1, PSTPIP2, PTAFR, PTGS2, PTMS, PTPN6, PTPN9, PYCARD, PYCR1, QPCT, RAB13, RAB18, RAB20, RAB31, RAB32, RAB3IL1, RAB7B, RAI14, RAI2, RAMP2, RAPGEF1, RAPGEF2, RAPGEF5, RARA, RARB, RARRES1, RASD2, RASEF, RASGRP4, RASSF2, RBKS, RBP4, RDH11, REEP6, RELN, RETN, RFTN2, RGL1, RGMB, RGS10, RGS19, RGS2, RGS20, RHBDF2, RHEX, RHNO1, RHOB, RHOBTB3, RHOG, RHOU, RHPN2, RIDA, RIMS4, RIN3, RIPPLY3, RMND5A, ROGDI, RP2, RPL12, RPS6KA1, RSAD2, RTN2, RUBCNL, S100A10, S100A11, S100A12, S100A2, S100A4, S100A8, S100A9, SAMD9, SBNO2, SCARB1, SCARB2, SCARF1, SCIMP, SCIN, SCN2B, SCNN1A, SCNN1D, SCPEP1, SDC2, SDC3, SDC4, SDCBP, SDS, SDSL, SEC16B, SELE, SELENBP1, SELL, SELPLG, SERPINB8, SERPINE1, SETBP1, SETD7, SFT2D2, SFXN3, SGCA, SGK1, SGPL1, SGSH, SH3BP2, SH3BP4, SH3KBP1, SH3YL1, SHFL, SHMT2, SIGLEC15, SKAP2, SLA, SLAMF7, SLC11A1, SLC12A7, SLC13A3, SLC13A5, SLC15A3, SLC16A3, SLC17A9, SLC18B1, SLC22A14, SLC22A16, SLC22A5, SLC25A19, SLC25A24, SLC26A6, SLC27A6, SLC28A3, SLC2A6, SLC2A9, SLC30A2, SLC34A2, SLC35H1, SLC37A2, SLC38A3, SLC39A1, SLC39A14, SLC39A3, SLC3A1, SLC40A1, SLC43A2, SLC45A3, SLC46A2, SLC5A1, SLC60A1, SLC66A2, SLC68A1, SLC6A6, SLCO4A1, SMARCA2, SMURF1, SNAI1, SNAPC1, SNORC, SNTB1, SNX10, SNX18, SNX24, SOAT1, SOCS3, SORL1, SOWAHD, SOX10, SPATA3, SPATS2L, SPDEF, SPG21, SPHK1, SPI1, SPINT2, SPIRE2, SPNS3, SPP1, SPRY2, SPTLC3, SRGN, SRXN1, STARD5, STEAP3, STEAP4, STING1, STK10, STN1, STOM, STX6, STX7, SYK, SYNE2, SYTL4, TACSTD2, TAF7, TAGLN, TAL1, TAX1BP1, TBC1D1, TBXAS1, TCAF1, TCAP, TCF7, TCIRG1, TCN1, TCN2, TDRP, TEAD1, TECTB, TEF, TENT5A, TENT5C, TFAP2C, TFEB, TGFA, TGFBI, TGFBR3, TGM1, TGM2, TGM3, TH, THBD, THBS1, THEMIS2, TIAM2, TIE1, TIMP1, TIMP2, TINAGL1, TIPE3, TJP1, TK1, TLE5, TLR2, TLR4, TLR7, TM4SF1, TMEM120A, TMEM120B, TMEM150C, TMEM171, TMEM232, TMEM25, TMEM35B, TMEM50A, TMEM51, TMEM64, TMEM86A, TNFRSF13C, TNFRSF1A, TNFSF15, TNFSF8, TNIP1, TNNI2, TOM1L1, TP53BP2, TPCN2, TPI1, TPM4, TPP1, TPST2, TPT1, TRAF1, TRAF3IP3, TRAF4, TREM1, TREML1, TRIB1, TRIM2, TRIM31, TRIM46, TRIM47, TRPV1, TRPV2, TSKU, TSPAN11, TSPAN13, TSPAN14, TSPAN17, TSPAN18, TSPAN32, TSPAN9, TSPO, TSPYL4, TTYH2, TUBB2A, TUBB2B, TUBB6, TXNIP, TYK2, TYROBP, UBA7, UCP2, UGP2, UNC13B, UPB1, USP26, VASH1, VASP, VCAN, VEGFB, VIM, VMP1, VNN1, VNN2, VPS35, VSIG4, VSIR, VSTM1, VWA5A, VWF, WDFY3, WDFY4, WFS1, WNT10B, WSB1, WWC3, WWOX, XAF1, XCR1, XKR8, XPO6, YES1, YIF1B, ZBTB10, ZBTB16, ZBTB46, ZDHHC18, ZDHHC2, ZEB2, ZFYVE28, ZNF276, ZNF385A, ZNF683, ZYX
